Paper: PMC11462933
Source: Rummagene, which extracts columns of genes from supplementary tables. Genes are given as human symbols even where the study used another organism, and not in the table's order.

Column: CAS-115-3054-s005.xlsx-Sheet_1-Unnamed_1
Genes (38): AIF1L ASS1 CARMIL1 CCDC110 CYP2J2 DENND2D DOK7 DSP ENPP5 EPB41L5 ERBB3 FGD4 GAL GPR160 GRTP1 HOOK1 HOOK2 ICA1 ILDR1 JPH1 KCNK6 KIAA0040 MCCC2 NMU NPNT OVOL2 PICK1 PIK3CB PLA2G12A PRKCH PRR15L PRR5 RAB17 RASAL1 RASEF RHPN2 SYK TTC39A

Column: CAS-115-3054-s004.xlsx-Sheet1-Table_S2_Genes_identified_in_CRISPR_sgRNA_screening
Genes (18): CD276 DCAF4L2 FAM86B1 GALR1 GKN1 GZMH KNTC1 MATN4 PCDH8 PLPBP PTPRC RAB15 SLC27A5 TRPM6 WNT11 ZNF208 ZNF639 ZNF713

Column: CAS-115-3054-s004.xlsx-Sheet1-Unnamed_5
Genes (18): ACD ATP11A FOXK2 KAT7 KAZN LIPN OR8K5 PGRMC1 POR PTMA PWP1 RAB3GAP1 SRM STXBP5L TMC3 TMEM270 UBE2S ZIC4

Column: CAS-115-3054-s002.xlsx-Sheet1-Unnamed_1
Genes (56): CYP11A1 CYP11B1 CYP11B2 CYP17A1 CYP19A1 CYP1A1 CYP1A2 CYP1B1 CYP20A1 CYP21A2 CYP24A1 CYP26A1 CYP26B1 CYP26C1 CYP27A1 CYP27B1 CYP27C1 CYP2A13 CYP2A6 CYP2A7 CYP2B6 CYP2C18 CYP2C19 CYP2C8 CYP2C9 CYP2D6 CYP2D7 CYP2E1 CYP2F1 CYP2J2 CYP2R1 CYP2S1 CYP2U1 CYP2W1 CYP39A1 CYP3A4 CYP3A43 CYP3A5 CYP3A7 CYP46A1 CYP4A11 CYP4A22 CYP4B1 CYP4F11 CYP4F12 CYP4F2 CYP4F22 CYP4F3 CYP4F8 CYP4V2 CYP4X1 CYP4Z1 CYP51A1 CYP7A1 CYP7B1 CYP8B1
